Paper: PMC5742539 (part 3 of 3)
Source: Rummagene, which extracts columns of genes from supplementary tables. Genes are given as human symbols even where the study used another organism, and not in the table's order.

Column: NIHMS74832-supplement-Supplementary_tables_12-24.xlsx-15-caQTLs-symbol
Caption: method18 we detected 3,778 genes with expression-modifying genetic variants, termed eGenes, at FDR 10% (**Supplementary Table 12**)
Genes (2183): ADH1C, EBAG9, WDFY4, CDH5, CD101, TCAF1, HNMT, COL6A5, GALNT15, PYDC2, RUNX1, INPP5D, TFEB, IL7R, PTTG1IP, MYCT1, HEPACAM, OR1I1, IGF2BP3, STK24, RASGRP1, SPHKAP, SLC25A48, CRHBP, EDDM3A, MEF2D, ST3GAL3, NEB, MAP3K2, RAB31, PRSS37, MYB, ARHGEF37, TRHR, SPOCK1, SOX5, MEPE, SLAMF8, FZD1, TNS1, CFI, UFD1, OR6N1, SLC25A21, MYO9B, SEC16B, TBC1D8, GRM8, FGF14, CYP7B1, CTTNBP2NL, CAMK4, NUAK1, PPCDC, BMPR1A, SLC35F1, NDST3, PGM5, MTBP, PREX2, FYN, NLRP14, PDHX, IQGAP2, GALNTL6, SRPRB, MAST2, ESRRG, NDUFA12, CNNM1, ATG10, HUNK, PHGDH, HFM1, APOBEC1, PCBP3, CADPS2, PRKD1, CHMP7, TCERG1L, TTC21A, CACNG6, SPON1, GFPT2, FAM174B, SCAMP1, DYRK1A, PPP3CA, FHIP1A, MYO1B, RGMB, ZXDC, ZNF37A, PCDH7, ALOX5, GPC5, COL27A1, TGFA, LIMS1, STIM2, DGKG, PYGB, PTPRF, CFAP61, TUBAL3, EMCN, TKTL2, PRR35, GALC, MTA3, GRIK4, RAD17, DGKI, A1CF, ATP9B, KCNG2, HSD17B12, CCDC200, COL4A6, PHF14, FMNL2, MCC, ARHGEF10, ERC2, GJC1, PPP3CC, IER5, PTPRA, VEPH1, MAN1A1, MTSS1, PHF21A, PRRC2C, METTL5, HTRA1, SULF2, AP2A2, LRP1B, HMGN3, TMEM158, ZNHIT6, CAMSAP2, HLA-DQB1, IL34, ZFP30, SLC44A2, TBC1D22A, APOL4, COL4A1, CATSPERB, CXCL1, E2F7, UBR3, SPATA3, SEMA6D, PLPPR5, AKAP13, RNGTT, CES5A, FBXL13, C1orf216, AGO2, PROM1, DOCK4, EXTL3, BMP3, GALM, PSD4, BST1, ACSS1, SAP30BP, AFF3, DNMT3A, PRR5L, LPL, KRT19, FGF5, APC, HSPA12A, DESI2, WDR19, ARGLU1, CTNND2, SYNPO2, RCOR3, OTUD7A, SLC47A1, C9, ERI1, LGR4, ATP1B3, ATP6V1B1, TBC1D9B, CPS1, OTP, SH3PXD2A, WDPCP, DAB1, PYROXD2, GPR137B, TLK1, MAP10, ADORA1, HOMER2, CHST11, RPS6KA2, DYSF, BARX1, IQCJ-SCHIP1, COG3, FAM149A, PLEKHM3, AMPH, FRMD4A, PHF2, TULP4, UPP2, FBLN7, MR1, CCSER1, EFHB, KSR2, ST6GALNAC3, KIAA1191, C1orf141, CCDC148, SFRP4, CIDEA, FGGY, LYSMD3, SCEL, AKAP19, MB21D2, TRPC4, TBX20, LIMD1, PLD1, AVL9, NKAIN3, SLC35F4, MRPS9, LRPPRC, DTNBP1, STAG1, LRRK2, SLC71A2, RAMP1, ENPP6, BIN1, LGI1, COLEC12, DNAH9, SV2B, KCNS3, KANSL3, MOB3B, BCAR1, FAM180A, CTNNA1, TENT5C, ADAM29, TMEM47, PITPNC1, PDIA5, INTU, UBE2U, NLN, YEATS4, KCNB2, WWTR1, MAST4, KLRD1, RAB27B, PHF21B, RILPL1, NELL1, VIRMA, LAPTM4B, CNTNAP2, CWC22, MEGF10, ABTB3, ZMIZ1, ARG2, KIAA1217, ADGRF1, ENPEP, LRATD1, ADGRD1, TUBB6, DEUP1, ARNT2, TMEM44, SLC8A1, MAD1L1, TMEM229B, BHLHE40, MYOD1, LNX2, TRAT1, PPP1R3C, ADAMTS16, STK32B, RAI1, LHFPL4, COX19, PPM1H, SIRT1, LARP4B, AGBL1, TTLL11, C4orf36, NADK2, PKHD1, NIM1K, CRIPT, AKTIP, DNAJB6, AP1S3, UBE2E1, VSNL1, DOK5, CALCB, DOCK1, MXRA7, LYZL2, HACE1, SLC1A2, ABCA4, TMEM63B, CDC20B, RIN3, GOLGA8B, IL20RB, HMMR, DSC1, LOXL4, EPHA5, CDH18, ZFX, CHMP6, DENND2B, ST6GAL1, PKIB, RSU1, KLHL5, RAMP3, RANBP3L, VPS35L, ZHX3, C7orf57, PHLDB3, RASSF5, ABLIM1, GAP43, DENND1B, FBN1, STARD13, RGCC, EZH2, CRYL1, CYB561, INTS7, ADARB2, LAMA2, PKD1L3, NRSN1, SNX9, ZCCHC2, CYP4V2, UTS2B, TRPS1, EBF1, BBS9, FDX1, ZNF843, NMUR2, DENND3, MUC7, CLPTM1L, GPR75-ASB3, NCAM1, GPIHBP1, TGM4, PTPN14, ROPN1B, DAAM2, FAT3, ZSCAN12, ITGAV, HFE, BACH1, GARNL3, RAB2A, BMP6, CFAP69, LRP2, VSX1, FOXN3, FABP6, NTRK3, TSPAN2, RHOB, RHBDD1, VCAN, SCAF11, OR13C8, WFS1, ARC, MGST2, SEMA4D, SH3RF3, SEL1L3, PRELID2, CD69, SNTB1, PDE1C, ZFPM2, SEMA3E, RASGEF1A, NAT1, NXPH1, NDUFAF5, EVI5, RGL1, SH3BGRL2, MTERF1, INPP4B, DNAJC15, DGKD, LARS2, ANKRD6, TEX2, PPM1L, CGNL1, ST6GALNAC5, APP, ANKRD10, MLLT3, ROR1, AP3B1, TNR, PKP4, ZBTB20, IKZF2, SLC13A1, ZPR1, GLRX3, SLC39A9, SRGAP3, MROH2B, FAM124B, OVCH2, PUM3, IFI16, CTNNA2, KCNA10, KLHL25, TIAM1, TSPAN13, FBXL5, KDM4C, RFLNA, TPD52, STK10, TAS2R16, TPK1, PLEKHG1, SMIM20, SPAG16, JAZF1, HERPUD2, PRR23A, RAB33A, DLG5, DPY19L2, UGGT1, CPNE8, KIAA1328, CLNK, IRF7, ETV1, MAGI3, SCAF8, ABCC4, VAMP4, SCRN3, PRR18, ZNF704, SDHB, SH3RF1, GNAQ, CCDC158, BORCS5, SLIT3, GCNT1, PDIA6, PDE7A, SPATC1L, IRF6, RNF144A, DOK4, PDE4D, KLF13, YAP1, CDH20, FBXO40, RXFP2, ZNF502, PDE3A, FBLN5, RBM26, SPDL1, SAMD4A, TBX18, HSBP1L1, NSUN3, PATJ, PRKG1, GCC1, FER1L6, B3GAT2, MYO6, TMCO5A, ACKR3, OTUD1, POR, NCAM2, KCNK10, TSPAN5, TACC3, ENOX1, AKAP7, KAT2B, COL24A1, DNAAF1, SDC2, MYORG, CBX5, UGT2B15, CKAP5, RAPGEF2, PTPA, PRKCA, SLC2A13, SMIM31, NBAS, CHRM5, RGS12, LPP, AHCYL2, MAP3K9, IQCH, TTC27, SVIL, XKR4, FNDC7, MYO3B, ZC3H12D, VRK2, SASH1, AFAP1, SLC36A3, CHFR, SUPT3H, HTR4, RIF1, OR6M1, H6PD, TMEM182, NECAB1, PRDM15, TNIP3, NFKB1, TMEM170B, AFG2A, SPINK2, NEDD4, MEGF11, ARL15, LMO4, COL13A1, SPOCK3, ORC5, ATP1A1, EYS, CD96, ANO3, ZNF266, AKNA, MARCHF1, NFIA, PAX3, PALM2AKAP2, PAK1, ATP6V0D2, PDE11A, MSH3, NMNAT2, DUSP10, GABRA2, CLBA1, CCNY, UNC5D, DDC, MTO1, UTRN, EIF3B, DAPK1, NUCB2, BICD1, PRTFDC1, ENTREP2, ECT2L, USP44, NPC1, DOCK2, ALOX5AP, TECPR1, NIF3L1, PRKAR2B, MAP1B, ZNF385B, RAB11FIP3, DYNC2H1, TRA2B, STEAP1B, SERINC5, SEMA5A, TMEM26, FKBP1C, MYO7A, GPATCH2, OR7A5, CDK14, AKNAD1, CDC14C, SLC15A4, AGMO, FOXP2, MICAL2, RIMS2, TYW1, PDP1, KATNIP, PCCA, SYNE1, SETD6, DMD, ARRDC4, STK31, OBSCN, LAMA4, PLXDC2, ANKFN1, MET, EMC2, SCARA5, SLC2A4, BTN2A1, MPHOSPH10, SLITRK1, FSTL5, LONRF2, LPAR3, SUSD1, TTC7B, LMNTD1, MMP16, INSR, CDH13, SIDT1, RGS14, MGAT5, KCNIP1, ART1, COLGALT2, BCAS1, SMYD3, NOL10, FGF10, MGARP, SLC30A10, KIAA2012, PIK3AP1, MAP2, CTTNBP2, CYP4X1, PITPNM2, DPP10, EDIL3, FAR2, IQUB, DLC1, PDE4B, ABHD3, DDX60L, ANK3, C6orf89, CCDC57, WDR31, CNST, GALR1, ATP8B4, NOC3L, ANTXRL, DMRT1, STAP1, GRIN3A, EXT2, TGM3, MCHR2, MIER2, DCLK2, MRO, EREG, PPP1R21, SYTL3, OR6Y1, ITPKA, PICALM, DPY19L4, PRB1, ENDOD1, ARHGAP24, ADAMTS17, MAEL, NPAS3, NOSTRIN, TRAM1, PRNP, SLC35B3, ALS2CL, EPDR1, RASGEF1B, OR10AD1, PLEKHA7, ARSI, FGF12, LGI2, ANXA5, RNF213, GPATCH2L, AMOTL1, CPNE4, FBXO30, SHC4, GXYLT1, AFF1, ACOD1, AHNAK, OSBPL10, EIF2AK4, CD14, KCNQ1, RB1CC1, CUEDC1, SLC43A1, WAC, MGAT4C, CDS2, AK5, PHYH, CDC14A, CMC1, SDR16C5, NDUFS5, DDX10, PRRC2B, TLE2, NRXN3, LMX1A, KLF10, EIPR1, CARMIL1, WDR27, SLCO5A1, TPO, SUMF1, BEND7, ASIC2, TSPAN9, IL33, ITGB5, RIMS3, PTH2R, CFAP90, FHOD3, MICB, RTN4, STAB2, CPEB1, NEBL, SNTG2, NEIL2, ABCD4, RMND5A, FLT4, EIF4E3, VAMP1, NFIB, GRID1, VAV2, ESYT3, EIF2AK2, ADAMTSL1, ZNF280D, SLC22A17, SENP7, FBXO21, CNBD2, CDH3, SLC26A9, SMAD3, EVA1C, DHRS3, PACSIN2, ADAMTS12, CYRIB, CERS6, SGK1, OLIG3, LRRFIP1, CYB5A, OPCML, LEF1, NEK11, GLI3, CAPN14, GMDS, JARID2, SKAP1, CD44, BACE2, RBFOX1, TNRC6B, TAS2R5, CDIN1, PARP14, CENPC, TPBG, PHIP, ATP6V1C1, MCF2L2, TCP11L2, NHLH2, CPSF2, ZNF239, METTL4, MEI4, SORCS2, TEC, RPP25L, PRKCZ, CCDC59, DOCK5, SYT10, ACVR1B, GABRB2, PRKAR1B, STAU2, OCA2, ERBB4, ALPK2, PSRC1, CREB5, EPG5, FOXP1, IGSF11, PTPRR, TNFRSF21, DPYD, ZNF273, SH3GL2, RALGPS2, PON1, ZNF804A, EGFLAM, IGFBP7, MYO3A, RORA, HS6ST3, TENM4, MED4, ECE1, RBM43, SLC24A3, ZNF611, CYB5R2, ALK, RIIAD1, ECRG4, PPDPFL, CNN3, CEP78, UPP1, FOXF2, ZNF391, TMED7-TICAM2, PNLIPRP2, BCL11B, FAM184A, FEZ2, SLC24A4, LVRN, TBCK, KRTAP5-8, ADGRV1, ZBTB7C, PDE1A, PTHLH, BMPR1B, THEMIS, NAALADL2, PRKCE, SLC12A8, VSTM2L, SHH, FBP1, KLHL31, TMEM108, TRPC6, ARHGEF7, RNF168, GRIN2A, DNMBP, DLGAP2, PRIMA1, NTRK2, PLCL2, GRXCR1, PBLD, MYL10, BTBD7, ABHD12, TGFB1I1, LRIG1, OR10K2, SLC4A2, MRI1, OPN3, STK3, ADAMTS20, SLC9D1, EMC8, PNLDC1, BCAR3, NCALD, TBC1D4, SLC7A1, CHRNA7, TMEM71, CR1L, NCKAP5, CACNA1E, FLRT2, NIN, MAP3K5, SLC38A6, MLIP, LAMB4, LTBP1, THNSL2, PTPRD, CARTPT, BLK, ELP3, ALPK1, TRIM8, NME7, COL8A1, MRPL1, DEFB134, SLC25A24, IGSF5, PSMG2, FGD3, PALLD, OR13A1, PLA2R1, RPTOR, ARAP1, SRSF8, ZBTB5, PPFIA2, STX8, FNDC3B, ASPM, GLS, BMAL1, RBMS1, ZNF800, OXNAD1, ASTN2, PLXNC1, SGCD, TMCC2, VWF, CCN6, CNTLN, DTD1, DEFB136, ASAH1, RNF17, SSX2IP, UPK3B, FAM135B, LYRM4, RABL3, APBA1, H3-5, TNS3, GPRIN3, FREM2, LPIN1, HMCN1, GOLM1, HUS1, ACO2, RNF214, GLYATL2, TRPM3, YEATS2, MTCL1, SNAP91, B4GALT5, GNAI1, TNKS, EPHA6, FRMD3, AEBP2, ABCA1, D2HGDH, CD36, PDZRN3, TMEM87B, CD2AP, LCP1, CACNA2D1, PF4, KIF16B, SMARCA2, MC5R, KIAA1671, GRAMD2B, TMEM132B, HGF, PDSS2, INAVA, PIP4P2, DOCK10, RGS7BP, CYSLTR2, GRK5, MPP4, BTG4, GLRA1, SDCBP, FRA10AC1, RERGL, RNF24, ITGA2, GPR45, PIP4K2A, MRTFA, RCN3, SLC4A4, WWOX, CDH19, PAPPA, BANK1, GRM5, IST1, CHST15, TBC1D5, ZCCHC7, DROSHA, ST3GAL6, LRRC72, DYNC2I1, SLC9A9, OR2T1, INSC, MAGI1, HTR3C, ZNF668, ATG2B, CHN2, PAQR6, TNN, SLC9A4, ADAMTS3, RPL3, OXR1, ROBO1, FNDC1, MBP, TSPYL5, IBTK, EEPD1, MDN1, PPP1R1C, USP13, OR51L1, FTO, CROCC, ACCSL, CRB2, CCDC73, MYRIP, KLF7, OR8D1, RALGAPA2, MTARC1, BTBD9, AOAH, PRICKLE2, MCTP1, SDR9C7, ARID1B, MMP3, DOK2, ZBTB16, RNF6, TMC1, VWA8, LANCL2, CSMD3, TMTC1, REEP1, EGFR, STXBP4, MARCO, TGFBI, KANK4, ACOT13, SATB2, FKBP15, ABCB5, ZNF385D, CHST3, COL23A1, HS6ST1, SMCO4, CDKAL1, MPHOSPH8, EPHB1, LOXHD1, OLFML3, SSUH2, FANK1, KCNIP3, TRDN, MRPL3, ROR2, CD5, RTN1, METTL13, ABCA13, TBC1D1, DCC, NR3C1, GM2A, ESCO1, CLVS1, C11orf24, SHROOM3, LYPD6B, PLEKHA6, KCNMB4, STK32C, DNTTIP2, DOP1B, COL4A2, CSTPP1, LGMN, XXYLT1, DISP1, MFAP3L, ZNF148, DAB2, GHR, TNFRSF10C, SPINT4, RASGRF1, SERPINA5, NDFIP2, CAMK1D, KISS1, SORCS3, RAD23B, SUGCT, TSKU, OR4D9, HPCAL1, CD55, MAP3K7, TET3, SLC5A8, MYO5B, KBTBD8, PFKFB3, GRIA1, CCDC6, TRIB2, ADGRL2, LINGO2, IQSEC1, TPP2, GATA3, ANO4, KANK1, TRIO, SCGN, FAM120B, VGLL2, ARHGEF26, ERMP1, TBC1D32, AKAP6, CPXM2, ZPLD1, SP100, PSMC3, FRAT1, APBB2, TERF2, QSOX1, SLC9C2, GSTA4, NINL, PIP5K1B, SELENOP, IMMP2L, NUBPL, PKHD1L1, TMEM131L, KCNJ6, SH3BP5, TRAPPC9, KLF9, SNX13, LRCH3, ISM1, ACOT2, AUH, CYYR1, ANK1, RASGRP3, KCNAB1, MYOF, PPP1R13L, NEDD4L, HSPBAP1, ABCG1, KPNA1, MAT2A, CLIC6, EFNA5, RALGAPA1, LDLRAD4, TENM3, RAI14, HIF1AN, KCNG4, COL3A1, FGF20, CELF4, TRAPPC8, PLAC9, TTC23, BMPER, SPIRE2, P3H3, BRD10, SPTBN1, NLGN1, CMIP, XRCC5, CEBPE, NRXN1, DEFB135, IL21R, CCDC80, MEAK7, HHAT, PSMF1, GUCA1C, GAB2, TGFB2, RNF175, HDAC11, ZMAT4, RUFY1, KLF12, MATN2, PGM2, CRACD, AOX1, MMP20, PWP2, ATXN7L1, MAP4K4, KANSL1, PBX1, PDE8B, PAPSS1, SLC26A4, HELZ, ARHGAP21, TFPI, PARD3, CCDC175, SACK1D, GABRR1, ATP10A, XPO6, EPB41L2, ZFP36L2, KALRN, AGPAT5, ARL14, PPARGC1B, PPP1R9A, FERMT1, KCNC4, EGR2, AREG, MSRB3, NAPB, SMPX, HIVEP1, SCD5, PROK2, FARP1, SALL3, TMEM168, KIF18A, CYRIA, CMSS1, CTXN3, WASL, ANKRD50, ALDH18A1, SLC22A23, TARS3, CDH10, VTCN1, KIF26B, XCR1, ADGRA3, BEST3, GAREM1, SEMA3D, UCK2, TOGARAM2, WASHC5, SGCZ, CLCA2, SH2D1B, CFAP54, C5orf22, AGAP1, CTNNA3, CHSY3, FAM241B, CTNNBL1, SH2D6, DPYSL2, APBA2, CRPPA, ST8SIA4, VGLL3, RASSF3, ARHGAP18, SUCLG2, EPHB6, SPMIP2, CSN3, SACK1B, OTOL1, PLD4, TSPAN8, RYR2, WWC1, EXT1, ST8SIA2, S100A10, NFATC4, ZNF608, DGKB, PLPPR1, AUTS2, PGR, SH3PXD2B, RPH3A, MECOM, FHAD1, KLHL29, ANXA2, EPSTI1, JMJD1C, MMRN1, ARHGAP12, GPC6, GALNT18, GRIA4, PTPRM, IFT54, CCL28, CDHR3, MACROD2, ADAM12, CUL3, IL19, HECW2, COL4A4, UGT2B11, SCN2A, PPFIBP2, PTPRT, PRKG2, TDRD3, KLRF2, SETBP1, TDRD5, VDR, NIBAN1, RPH3AL, FGF9, GTF3C6, PKD1L2, SPPL2A, SYNE3, COL11A1, ZNRF3, CRIM1, RALYL, SPATA18, TNFRSF19, KIRREL3, FANCL, NALCN, PUS7L, EFCAB8, RNF123, DOCK8, BTBD8, MMP26, RSPO3, CUBN, DSG2, SLC17A4, CAMTA1, HHLA2, PABPC4L, ATP11A, PTPRO, GNB5, KIF6, RGS5, PROS1, SUPT5H, ME1, FRAS1, HIBADH, PCDH8, RBMS3, SLCO1B1, FAM234A, RGS9, HSDL2, NKAIN4, VSTM5, IYD, KIAA0825, KLHL23, ERICH1, PTGR1, GALNTL5, ZNF57, C8orf34, THSD7A, LRRC1, CSGALNACT1, CHKA, TRMT10C, HBS1L, BAZ2B, CDC7, OSBPL1A, NMD3, VPS41, ITGB2, BRINP3, IL1RAPL1, SLC6A1, LDLRAD3, AP1S2, CDH4, TMED8, MPPED2, TOX3, NPY, RELN, RFX3, AK9, MDGA2, FAM78B, TFEC, TTF2, TSPAN14, GPR156, XCL1, SMOC2, MED30, GRIP2, ACOT9, HIVEP3, CCDC85A, SCN8A, CHRNB3, TPH2, BICD2, TTC29, SYT14, CDH9, STXBP6, SLC44A1, SPARCL1, ABT1, C1QL2, ARPP21, ACTR3B, SLC39A8, CAST, FHIT, ARHGAP27, GLIS3, TXNRD2, ZNF292, PWP1, FSTL4, CENPW, RAB38, PARN, SGMS1, KCNH8, CNTN1, RALA, INHBB, PRELID3B, SNAI1, ARHGAP42, SFRP2, SERPINE2, EXOC2, FHIP2A, UNC13C, ZNF100, ARHGAP32, NOX3, VSIG10, GNG2, SAXO6, SEMA5B, RAP1GDS1, CFH, KDR, TCAIM, ARK2C, UQCC2, RTL8B, IRF2, APTX, CMTR2, ABRACL, MS4A4E, MAML2, SMOX, IPO11, RETREG1, C1QTNF9B, LPGAT1, SLC26A7, GYPC, ITPR3, UMAD1, RIMS1, CEP192, TGFBR2, RBM20, IMPA2, ALG10B, KCNN2, GDAP1, OSBPL3, MYOM1, DAB2IP, ADGRB3, COL26A1, CAPRIN1, BMP5, PKP1, GPM6A, PLOD2, SLC38A1, MRPS5, ATP5F1A, TMTC2, C1orf52, MAGI2, ZAR1, LRRC15, MYO1C, DERA, ADAMTS18, TXK, ANKS1B, DLG2, TP63, ZNF257, CAB39L, CCDC141, GCNT2, SPOCK2, FAT4, DCDC2, IGFN1, SWAP70, GPR55, CRB1, SNX19, CST1, PLEKHS1, RGS4, DSC2, SERGEF, SPANXN4, TSTD3P, WDR1, L3MBTL4, PRKAG2, FLT3, PAG1, ACTG1, PPP2R2C, ADGRL3, PLCXD2, CDKN2AIP, SIK2, MARCHF8, ESRRB, FAM216B, PDGFD, GYS2, LRSAM1, PELI2, STARD6, HIP1, LRP12, TTC3, HCRTR2, FAM227A, CACUL1, CRIPTO, KCNH1, IGF1R, PRDM2, SLC41A2, TACSTD2, TRIM66, PGRMC2, OR5H15, ABR, OSBPL8, NAP1L4, TRAPPC12, FRY, TRMT9B, SACK1A, OTOR, GAS2, FAM163A, FECH, CDH2, TRDMT1, GFRA4, TRAM2, SORBS1, CRH, KCNIP4, GRM7, CEMIP2, SLC44A5, NPNT, SPTLC3, SYNDIG1L, ARAP2, HACD1, NCK2, MYO16, KCNMA1, STRN, PDZD2, EML1, CBLN2, FBN2, POM121L12, STPG2, ASAP1, SORCS1, RPL10L, UNC5CL, VIPR2, RP9, VTI1A, OSTN, RCL1, CCDC188, PDGFRL, SGIP1, TEKT3, ATXN3, GPA33, CNTNAP5, EYA1, MRPS27, PEPD, INVS, GNLY, ANKDD1B, FREM3, DNAAF5, MYOC, PLA2G4A, USH1C, SHROOM2, CA8, CPAMD8, CASP10, DOK6, CTSC, PAMR1, TCN2, CALML3, NAT10, TENM2, TEX44, ANGPT1, CORO2A, CCKAR, SLC27A2, TMEM74, RNF11, GSTM4, PTGS2, RAD18, NSMAF, ARHGAP22, OLFM4, NDUFAF6, PDE1B, ETV3, SLC7A11, TNIK, HLA-C, RASA3, FEM1C, CLDN16, PHYKPL, DLGAP1, MKX, GRAMD4, PRDX3, PCDH11X, NHLRC2, ZSCAN18, ATIC, XPR1, TGFBR3, GUCY1A2, PLB1, MITF, BUD13, TMEM177, BCR, SULT1B1, RUNX3, SERPINH1, CDH12, PLXNA2, KHDRBS2, COBL, ELAVL1, DSCC1, PLXND1, CCDC38, EIF3E, VIT, FHDC1, KBTBD2, LYPD5, GRB10, SPTSSB, SRGAP1, ACSS3, CFAP210, TRAPPC13, KCNC2, PRKN, CIZ1, PCSK5, SLC13A3, SLC24A2, CTBP2, UROC1, TXNL1, DHRS7B, MS4A13, PEX5L, FAM13C, FAM184B, SYNM, SMARCD2, DENND4C, PDLIM5, HLA-DQA1, SLC15A5, IRAG2, NEK10, RGS1, PRDM6, VAPA, MIMS2, NT5DC3, OSBP2, DEPTOR, APOLD1, NRG3, AQR, SNTG1, MINDY2, LRRC4C, STAM2, CCDC91, CLDN10, CAPN8, CSNK1A1, MPP7, ANKS4B, ATOSA, PTK2, TG, WARS2, OR4D5, IGSF3, PHACTR1, CCDC171, FAM107B, CSMD1, PLEKHG7, TXNL4A, LYPD1, PKNOX2, NDUFA10, TCEA3, PIK3CG, EPB41L3, TTC8, OTUB2, JAKMIP3, DENND2A, RYR3, LSM11, HS6ST2, ANTXR2, TMEM117, ITGBL1, OTOGL, HTR2A, FHL5, USH2A, CADM1, UGT2B4, LSM3, LHFPL6, XYLT1, MYH15, FCRL5, CNTN3, C1QTNF2, EGLN3, GRIN2B, NRCAM, CNTN4, PLSCR5, EXOC6, GOLGA7, USP20, ZNF837, STK17B, FAM13A, HERC3, TACC2, CHRM3, ITGB8, PCP4, CEP112, HNRNPUL1, GPR158, RSRC1, ZNF618, IFT43, PHLDB2, NALF1, SMYD2, MTCH1, RPS6KB1, GRIP1, DCDC1, DHX36, DIPK1A, CD8A, GCLC, TRA2A, QTGAL, ART5, CDC42SE2, LSAMP, TLE1, THSD7B, ATXN1, PARD3B, PRDM9, EDAR, PTPRG, AKR1E2, ABCC9, PCDH9, CNTN5, GRM3, ATP6V1E2, IL1R1, VPS37C, GMNC, VAV3, NEK1, UXS1, ZNF407, PNPT1, GALNT14, CPO, COL25A1, KCNK2, TYRP1, DPYS, DTX4, CCDC34, ODF1, KLHL1, FAM171A1, ARHGEF28, YTHDC2, CREG1, LRRC34, SYNE2, MARCHF10, EPHB2, TGS1, TMCC3, PPFIBP1, ICA1L, FARS2, STK38L, CDH8, TMEM244, MALRD1, MTRR, PHC2, OR9Q1, SLC25A37, SBF2, GPR78, RABGAP1L, LRRC8B, NSMCE2, DPCD, RAD54B, GATD3, OAT, AP4E1, TMC2, UBE2J1, PLEK, ZNF521, TYW3, MSR1, FOXQ1, CABCOCO1, ERAP1, ULK4, SLC71A1, NDST4, PRPH2, LDB1, ALDH1L2, SHANK2, FGD4, SEMA3C, LDHC, XKR9, AIRIM, PLXNA4, SLC9C1, MAPK10, SDK1, CRABP1, ADAT1, VPS13B, DSC3, ENTREP1, APAF1, RASL11B, GUCY1A1, PRMT8, ACSM6, PCSK6, CEP128, CERKL, GRID2, FAM47E, PRMT2, PPP1R18, BEGAIN, TANC1, THAP12, FRMD4B, HS1BP3, LCORL, BTC, DPF3, HAS2, CCDC25, VSTM2A, ZFAT, TRAM1L1, CAMK1G, ALCAM, DAPL1, TEX14, EIF3H, TARS1, TRIM42, MRPL15, PRDX4, GABBR1, LINGO4, WRN, AP1G1, GC, C4orf51, ROBO2, KDSR, MSMB, HDAC9, NECTIN3, PDE8A, ATP8A1, DNAJC5B, PREX1, ALB, LPCAT1, ARHGAP26, PHACTR2, ISG20, PTGER3, FLI1, MCOLN2, NAA11, S100A14, POLB, MISO1, PLAT, SLC22A5, NAA16, RIN2, PACRG, DKK2, CENPK, CLSTN2, RAD51B, RGS7, TTK, GFRA1, PPARGC1A, KRTAP20-3, CHST8, MTUS2, PAK5, ANKRD7, CD34, WDR35, ELMO1, IFT122, CSMD2, MIPEP, COBLL1, KCNQ3, CLIC5, TAF1B, ATP8A2, PTPRQ, UBE2E2, TTC28, NEK6, ARF1, KRT6A, ESR1, JAK2, NOL4, CCDC192, FREM1, ADGB, LAMC2, PIGN, S100A7, ANKRD36C, PSD3, SMYD1, GNPDA2, JPH1, GPC4, AFG1L, TMEM18, ZDHHC14, CLVS2, SCARB1, CHD1, NAV3, RDX, TRIM5, FABP2, LRRTM4, DDO, ATP5IF1, EBF2, ASAH2, CDH11, RIPOR2, LEP, NIPSNAP2, SH3YL1, ARSJ, KSR1, PTGDR, CRTAC1, ACER2, COMMD10, PLCB1, PNMA8A, RNF150, GFM2, ATM, FAT2, CERS3, NTAQ1, MEIG1, SLC6A19, F3, LNPEP, RARB, WDR70, CUX1, HSF2BP, ELOVL6, DPT, ACTN3, GSTA2, DSCAML1, POLE4, FAM13B, ACADM

Column: NIHMS74832-supplement-Supplementary_tables_12-24.xlsx-20-eQTL-GWAS-eqtl_gene; NIHMS74832-supplement-Supplementary_tables_12-24.xlsx-20-eQTL-GWAS-eqtl_HGNC_symbol
Caption: method18 we detected 3,778 genes with expression-modifying genetic variants, termed eGenes, at FDR 10% (**Supplementary Table 12**)
Genes (126): C4B, TEX9, CD6, NPC1, ICOSLG, CIAO3, CCDC116, SPAG4, ENDOG, PDIA3, STMP1, IREB2, FBXO7, NBEAL2, TRIM26, GAPDH, C4A, PCCB, ARSA, NPIPA5, MAF1, SPATA2, FIBP, MCF2L, YBEY, PLCD4, ACCS, DHCR7, MAP1A, ATF7IP, SLCO1B1, ENTPD6, ABHD12, SPECC1, PTPN23, LPL, PRNP, POLI, RPS26, TUBGCP4, EEFSEC, PSMG4, EIF3C, CYP2D6, GINS1, HSD17B8, CTSS, GOLGA8N, REST, NPTX1, CERS4, AK9, ACE, AFG2B, ZNF415, GTF2H1, MTHFR, PGAP3, APOM, THEM4, PAN2, MAN2C1, WDR97, HSD17B13, OR2T4, SRR, MEPE, DNAAF6, PRMT6, TMEM50A, SLC25A27, EEF1AKMT3, TMBIM1, LTC4S, PSMA4, SNX32, KAT8, ACP2, LOXL1, PEX6, CTSK, TMEM258, INTS12, CCDC163, WFS1, PLCL1, TEX14, TCTA, CASP7, BRF1, SNCA, RTBDN, LTB4R, SLCO1A2, CD36, MPV17L2, HLA-DRB1, PRIM1, SEC31B, GATM, ACOT1, ERAP2, RHD, FES, SLC16A9, NPIPB9, ARL17A, C2CD4A, MARCHF8, LPGAT1, HLA-DRB5, PXDNL, ERAP1, SPAST, RIC8A, LDLR, FADS2, CCDC91, MDK, STRADA, ATP5MC1, ANKRD9, CADM1, DDX27, BATF3, IDUA

Column: NIHMS74832-supplement-Supplementary_tables_12-24.xlsx-20-eQTL-GWAS-gwas_REPORTED_GENE_S
Caption: method18 we detected 3,778 genes with expression-modifying genetic variants, termed eGenes, at FDR 10% (**Supplementary Table 12**)
Genes (109): KIF21B, SLC16A9, PPIL6, RPS26, ATF7IP, UBE2L3, NR1H3, SMG6, CTSS, CASP7, POLI, LOXL1, PLCL1, RMC1, PLCD4, PRNP, LAMA5, LPGAT1, AKAP10, ARPC2, OPLAH, ERAP1, GAK, C2CD4A, NUP205, WFS1, MAP3K3, GPSM3, CHRNA3, CCDC91, PTPN2, FNDC4, CADM1, YDJC, VKORC1, ERBB3, CD36, PDXDC1, SLCO1B1, PHF20, HEATR4, USP37, PRMT6, ARHGAP1, MAPT, BRF1, TRAF3IP2, BEST1, CLCN6, CSH2, FRMD5, CST3, CRHR1, CDK2, PSCA, RPTOR, EEFSEC, FBXO7, KLHDC8B, MMACHC, KYAT1, PRIM1, TMCO1, MCM3AP, CANX, GATM, PTPN9, MACO1, RTBDN, SNCA, PLA2G7, CERS4, TANK, PPM1K, ZNF600, MAML1, CIAO3, LDLR, HYKK, ATP5MC1, HLA-DRA, BET1L, TMEM50A, BATF3, STAU1, LPL, PPIP5K1, GNMT, ASRGL1, DKKL1, MPV17L2, ACCS, STARD3, COX11, ATP2A1, ANKRD9, IKZF4, ZBTB24, RNF114, RAB3IL1, TRIM26, ARSA, FES, ICOSLG, TNXB, CSH1, HLA-DRB1, IL27, SH2B1

Column: NIHMS74832-supplement-Supplementary_tables_12-24.xlsx-21-sQTL-GWAS-sqtl_gene
Caption: method18 we detected 3,778 genes with expression-modifying genetic variants, termed eGenes, at FDR 10% (**Supplementary Table 12**)
Genes (112): PLEC, UQCC1, SH2B1, ACHE, YBEY, DKKL1, PGAP3, SLC16A9, ANKRD9, MST1, PTPN2, ABHD12, TSEN15, PLCB2, ATXN2L, HMGN4, MTHFR, LINC02210-CRHR1, MTCH2, TMCC2, INTS12, H6PD, PARK7, GCDH, SPATS2L, SPRED2, CDK10, RET, TMEM91, NADSYN1, M6PR, THEM4, STYXL1, NBEAL1, TMEM263, EMG1, KANSL1, ASRGL1, GTPBP10, RWDD3, ATXN3, DOCK7, SIPA1L2, GSDMB, ABCC5, HABP4, DMAC2, PTPA, CCDC57, ATP13A2, BATF3, SUZ12, RTEL1, CRHR1, ASL, RHCE, EPHA3, BAG6, NCOA4, VKORC1, PLEKHM1, ASGR1, PMS1, FBXO34, STXBP4, MLXIP, RHEBL1, ZNF614, CERS5, SEC31B, FNDC4, CCDC66, C9orf72, CD46, MCM3AP, SLC38A9, TRIM26, MPHOSPH9, IFI44L, CCHCR1, WBP2, FLOT1, PSMD13, TTC3, CYP2C8, DENND1B, MTMR3, CCDC92, SNRPD3, NDUFAF6, RNF7, GNL3, ACADM, HLA-C, CD164, NDUFB8, DDR1, COA8, MICAL1, LRRC37B, NBEAL2, POLI, MAN2C1, HELQ, CYP2D6, TNFRSF1A, DCLRE1B, FBXO7, DUS4L, CFAP69, PLTP, CAMK2G

Column: NIHMS74832-supplement-Supplementary_tables_12-24.xlsx-21-sQTL-GWAS-sqtl_symbols
Caption: method18 we detected 3,778 genes with expression-modifying genetic variants, termed eGenes, at FDR 10% (**Supplementary Table 12**)
Genes (112): CDK10, NDUFAF6, CD164, SPRED2, RHEBL1, PLTP, MTHFR, CD46, ATXN2L, SLC16A9, ZNF614, CCHCR1, KANSL1, SPATS2L, FNDC4, CAMK2G, DKKL1, INTS12, PLEKHM1, HABP4, BAG6, ASRGL1, POLI, PGAP3, HMGN4, STXBP4, DMAC2, DCLRE1B, TMEM91, CERS5, NBEAL2, DENND1B, MTMR3, CCDC92, DOCK7, HLA-C, ABHD12, TMEM263, SH2B1, PSMD13, SLC38A9, UQCC1, GNL3, PLEC, MLXIP, ASGR1, ACADM, FBXO34, TRIM26, SIPA1L2, MTCH2, VKORC1, THEM4, PTPN2, MST1, ATXN3, RTEL1, TMCC2, EMG1, RWDD3, TSEN15, STYXL1, YBEY, BATF3, MPHOSPH9, ASL, SUZ12, IFI44L, DDR1, LRRC37B, CCDC66, PARK7, FBXO7, NBEAL1, PMS1, RNF7, TNFRSF1A, TTC3, ABCC5, CRHR1, ANKRD9, DUS4L, CYP2C8, H6PD, PTPA, C9orf72, PMS2, ACHE, PLCB2, RHCE, MCM3AP, EPHA3, CFAP69, ATP13A2, MICAL1, NADSYN1, SNRPD3, GCDH, WBP2, HELQ, SEC31B, CCDC57, CYP2D6, M6PR, GSDMB, GTPBP10, NDUFB8, MAN2C1, NCOA4, FLOT1, COA8, RET

Column: NIHMS74832-supplement-Supplementary_tables_12-24.xlsx-21-sQTL-GWAS-gwas_REPORTED_GENE_S
Caption: method18 we detected 3,778 genes with expression-modifying genetic variants, termed eGenes, at FDR 10% (**Supplementary Table 12**)
Genes (102): HOXA4, ITIH1, TSEN15, TP53INP1, ACADM, H6PD, SBNO1, C9orf72, CRHR1, DKKL1, ATP2A1, MFAP2, ASRGL1, RWDD3, COX11, TRIP11, ACHE, DHH, RSBN1L, UFSP1, VKORC1, MST1, ANGPTL3, PBRM1, HLA-A, TMEM263, IFI44L, PPIL6, SETD2, MCM3AP, ZBTB24, UQCC1, TMCC2, HELQ, SIPA1L2, CSH1, CSH2, THEM4, TNFRSF6B, FBXO7, PTPN9, RNF7, HLA-C, MAPT, CLCN6, ACAD10, CYP2C8, PTPN2, SLC16A9, BATF3, VKORC1L1, COLGALT2, GNL3, FNDC4, SLC38A9, SH2B1, TRIM47, WDR12, TMEM50A, MTCH2, STARD3, DOCK7, MPHOSPH9, DMAC2, DENND1B, B3GNT4, ORMDL3, SPATS2L, BDNF, BCL7A, BCL2L15, CRAT, C1orf53, MAP3K3, MACO1, POLI, TNFRSF1A, PRRC2A, PLEC, SLC12A9, CCDC57, LRRC37B, BTN1A1, RTEL1, ZNF614, TASOR, CAMK2G, TRIM26, FLOT1, ANKRD9, SPRED2, CCDC92, DPEP1, HABP4, PLTP, BCKDHA, GSDMB, SIRT3, EPHA3, GSTCD, GCDH, CD46

Column: NIHMS74832-supplement-Supplementary_tables_12-24.xlsx-22-caQTL-GWAS-atac_nearest_geneid
Caption: method18 we detected 3,778 genes with expression-modifying genetic variants, termed eGenes, at FDR 10% (**Supplementary Table 12**)
Genes (106): TMCC2, CARMIL1, PHGDH, NXPH1, PRR23A, S100A10, LCORL, AUTS2, NOC3L, TRDMT1, HIF1AN, PLEKHA7, ABHD12, CENPW, POLB, MARCHF8, LNPEP, ABT1, CPNE8, RSPO3, ALB, LINC02210-CRHR1, AK9, GCC1, ZPR1, CD36, PTPA, MMP3, ARHGAP27, CMSS1, KCNQ1, HSD17B12, VTI1A, INTS7, RPTOR, CRB1, FAM13A, SLC22A5, RAD51B, MYO6, ABHD3, CDKAL1, IGF2BP3, ESCO1, MSRB3, DENND1B, IL1R1, PICALM, DPYS, BIN1, GAB2, SALL3, PNPT1, SMARCD2, TRPS1, GC, MS4A4E, TRHR, MSMB, RASGRP1, INPP5D, PCDH7, CDH13, ZNF668, BUD13, GRM5, BBS9, NFKB1, MAD1L1, AFAP1, ABCC4, PRKCA, TGFBR2, EVI5, UQCC2, KSR1, HDAC11, PTPN14, DPF3, PITPNM2, PRKCZ, EXOC2, NRXN3, NCAM1, HLA-DQA1, KANSL1, LAPTM4B, ATM, ECE1, ARAP1, CFH, CEBPE, SPPL2A, CLPTM1L, CCDC91, CHRNB3, LPL, CDH3, DPT, SFRP4, ZNRF3, SMAD3, SLCO1B1, PSMC3, PLXND1, SLC44A2

Column: NIHMS74832-supplement-Supplementary_tables_12-24.xlsx-22-caQTL-GWAS-atac_symbol
Caption: method18 we detected 3,778 genes with expression-modifying genetic variants, termed eGenes, at FDR 10% (**Supplementary Table 12**)
Genes (106): SMAD3, PTPA, PITPNM2, PHGDH, TMCC2, SALL3, PTPN14, CDH13, PSMC3, AFAP1, NRXN3, EXOC2, POLB, ZNF668, RPTOR, NFKB1, NXPH1, ABHD12, CENPW, S100A10, LCORL, INTS7, CHRNB3, IGF2BP3, CPNE8, ARHGAP27, IL1R1, RSPO3, AUTS2, NOC3L, LAPTM4B, VTI1A, KSR1, CDKAL1, HDAC11, PLEKHA7, CRB1, TRDMT1, TGFBR2, CLPTM1L, MMP3, UQCC2, ARAP1, LNPEP, GC, AK9, DENND1B, ECE1, ABT1, GCC1, CEBPE, KCNQ1, ABCC4, DPYS, TRHR, CFH, CARMIL1, PCDH7, HIF1AN, GAB2, CD36, ATM, RASGRP1, ZNRF3, MS4A4E, PNPT1, HLA-DQA1, TRPS1, MAD1L1, MSMB, RAD51B, SLCO1B1, SMARCD2, PRR23A, MSRB3, PICALM, PRKCA, SPPL2A, BIN1, INPP5D, FAM13A, BBS9, NCAM1, ALB, MYO6, LPL, EVI5, GRM5, DPT, PLXND1, CCDC91, SFRP4, CDH3, SLC44A2, DPF3, ESCO1, MARCHF8, BUD13, SLC22A5, HSD17B12, PRKCZ, ABHD3, CMSS1, RFLNA, ZPR1, KANSL1

Column: NIHMS74832-supplement-Supplementary_tables_12-24.xlsx-22-caQTL-GWAS-gwas_REPORTED_GENE_S
Caption: method18 we detected 3,778 genes with expression-modifying genetic variants, termed eGenes, at FDR 10% (**Supplementary Table 12**)
Genes (122): LYPLAL1, SPPL2A, FAT3, PLA2G7, ANXA3, AFP, GC, VKORC1, BTN1A1, AFAP1, ZBTB24, MSRB3, PLEKHA7, NRXN3, SMAD3, CHRNB3, RFLNA, PRRX1, PBLD, NCAM1, CUBN, PTPN14, PSMG1, PCDH7, CENPW, THEM4, PEX2, CDH13, CLPTM1L, NXPH1, RAPSN, MSMB, FAM13A, PRKCA, SLC22A5, EVI5, KCNQ1, BCKDHA, DMAC2, COL8A1, TMCC2, HSD17B12, FCRL3, CFH, BMP2, RASGRP1, CPNE8, GPR65, PMAIP1, HHIP, ZPR1, KIF21B, BBS9, DCSTAMP, CDH1, ATP1B1, POLB, CCDC91, C2CD4A, ABCC4, STARD3NL, MS4A4A, ABHD3, BUD13, VTI1A, DUSP10, GPR146, KCNMA1, TRHR, BIN1, IGF2BP3, CHST9, LAPTM4B, PCSK1, DTL, KDM4C, CEBPE, AUTS2, PPIL4, GRM5, XBP1, RASGRF1, CD36, PLXND1, ACADM, LPL, PHGDH, PTPN2, RAD51B, WDR12, TRPS1, ILF3, CRAT, PNPT1, CDKAL1, SLC22A4, TGFB2, EXOC2, RPTOR, HDAC11, MYO6, CRHR1, NEGR1, MPHOSPH9, INPP5D, PICALM, PDE3A, HMGA1, ARAP1, PRKCZ, HLA-A, MAP3K3, RSPO3, SLCO1B1, DLEU7, MAPT, AREG, TGFBR2, MAD1L1, ECE1, LCORL, DNAJC27
